Paper: PMC9499226
Gene lists read by software from the paper's tables and supplementary files (Rummagene). Names were converted to human gene symbols, whatever the organism studied; row order is not kept.

Column: ijms-23-10328.nxml--Target
Caption: target for immune diseases. Edmondson’s team first released the IRAK3 PROTAC molecule PROTAC 45 (**Table 2**)  Representative PROTACs for immune diseasesDmax%IRAK3IRAK4HDAC3HDAC6H-PGDsIDO1Sirt2PCAF-GCN5RIPK2
Genes (6): IDO1 IRAK4 HDAC3 HDAC6 RIPK2 IRAK3
